Gene lists read by software from the paper's tables and supplementary files (Rummagene). Names were converted to human gene symbols, whatever the organism studied; row order is not kept.

Genes (25): A2M CSF1 CYP2C18 CTSD CYP2C19 APBB2 ATP8A1 ACE CALHM1 CBS APOE ADAM12 CD86 C1QB CLSTN2 CHRNA7 BCHE TEX35 CHAT ABCB4 CST3 BLMH CRP PSEN2 APP
Column: 2041-1480-2-S2-S1-S1.pdf-35-gene_name
Caption: Questions relevant for this use case scenario are listed in Table **1**  Additional file 1Supplement 01 (v03) to “The Translational Medicine Ontology and Knowledge Base: Driving personalized medicine by bridging the gap between bench and bedside” A supplemental document containing the TMKB SPARQL queries and results created for this manuscript  Click here for file

Genes (40): NOS2 NAT2 ZNF224 DNMBP RALGPS2 KCTD12 PSEN1 DISC1 PSEN2 LILRA3 GSTT1 KCNMA1 GBP2 WWC1 NOS3 MPO NCSTN RGSL1 MME MEOX2 HTR1A PPP1R11 NMNAT3 SORL1 GSTM1 TF PCDH11X MAPT KIF20B SIRT1 HTR7 PLAU PAXIP1 UBQLN1 APBB2 CYP2C9 IDE SST VEGFA OPCML
Column: 2041-1480-2-S2-S1-S1.pdf-36-CYP2C8

Genes (6): CALHM1 ATP8A1 ATXN1 APOC1 CD33 CALHM2
Column: 2041-1480-2-S2-S1-S1.pdf-38-Unnamed_1

Genes (7): CSF1 DNMBP DEFB123 CD86 CD33 GAB2 DISC1
Column: 2041-1480-2-S2-S1-S1.pdf-39-Unnamed_0

Genes (9): PCDH11X KCNMA1 INTS1 KCTD12 NECTIN2 MTHFD1L GBP2 NOS2 PPP1R11
Column: 2041-1480-2-S2-S1-S1.pdf-40-Unnamed_1

Paper: PMC3102889
